Paper: PMC9530784
Gene lists read by software from the paper's tables and supplementary files (Rummagene). Names were converted to human gene symbols, whatever the organism studied; row order is not kept.

Column: DataSheet_1.docx-1-Gene
Caption: 2−ΔΔCT. Each PCR reaction was performed in triplicate. The primer sequences are listed in **Supplementary Table S1**  Click here for additional data file
Genes (46): GCNT3, B3GALT4, B3GALT1, GALNT6, UGGT2, B3GALT5, LFNG, OGT, B4GALNT2, FUT1, MGAT4A, ST3GAL2, ST3GAL4, FUT9, FUT7, ST6GALNAC1, CHST9, GALNT17, B3GNT4, CHST5, ST8SIA1, ST8SIA3, PIGU, B3GNT6, GALNT16, HS3ST4, CHPF, PIGZ, HS6ST3, MGAT5, B3GNT7, HS6ST2, CHST4, GALNT12, UST, ST6GALNAC3, GCNT4, EXTL1, GCNT2, B3GNT8, B4GALNT4, GALNT15, DPM1, ST6GALNAC6, HS3ST3A1, ALG3

Column: DataSheet_1.docx-2-Unnamed_0
Caption: 2−ΔΔCT. Each PCR reaction was performed in triplicate. The primer sequences are listed in **Supplementary Table S1**  Click here for additional data file
Genes (18): TNFRSF14, IL4, TNFRSF4, NOS3, VEGFA, TBX2, CD200R1, HHLA2, CD160, TNFRSF25, EZH2, TNFSF14, NOS2, ADORA2A, ARG1, CXCL8, TGFB1, VSIR
